Paper: PMC6169383
Gene lists read by software from the paper's tables and supplementary files (Rummagene). Names were converted to human gene symbols, whatever the organism studied; row order is not kept.

Column: 3293.nxml--Mammalian_ortholog_s
Caption: in our screen (cacn-1, chc-1, cks-1, eif-6, emb-27, rpl-2, rps-11, rps-8, teg-4, uaf-2, ubq-2; **Table 1**)  The set of 56 genesATP5JUTP18BCAS2BCAT1ArgonautePIWI familyCACTINDDX6CLTCCKS1BCCNB3CCNEDYNC1l1eIF6CDC16POREXOSC3SLC25A6PPP4R4RSL1D1GSK3AEIF5AEIF2S2HOXA5MCM7LRPPRCMRPL4SEC13NXT2IFI30PRPF4RPL8RSL24D1RPS11RPS23RPS8NFE2L3STT3BARIH2SF3B3TSFMKCNK18U2AF1UBA52CRISP2DHHSLC2A9ATP5G1
Genes (44): KCNK18, BCAT1, MCM7, EXOSC3, DHH, NFE2L3, CKS1B, SLC2A9, CDC16, UBA52, EIF2S2, PRPF4, ATP5PF, BCAS2, RPL8, RPS11, RPS23, ATP5MC1, RSL24D1, CCNE1, ARIH2, TSFM, HOXA5, SLC25A6, RPS8, STT3B, MRPL4, U2AF1, SF3B3, CLTC, LRPPRC, PPP4R4, RSL1D1, GSK3A, NXT2, IFI30, CRISP2, EIF5A, CCNB3, SEC13, CACTIN, POR, UTP18, DDX6
